Paper: PMC8879466
Gene lists read by software from the paper's tables and supplementary files (Rummagene). Names were converted to human gene symbols, whatever the organism studied; row order is not kept.

Column: pathogens-11-00160.nxml--Gene_Name
Caption: the two treatment groups, p-value and effect size and biological process are listed in **Table 2**  Proteins with differential abundance between the CON and ETEC pigsFABP6FABP1ARL8BCOX6A1VWFAPEX1TINAGL1CCAR1OASL
Genes (9): COX6A1 VWF FABP6 OASL ARL8B FABP1 CCAR1 APEX1 TINAGL1
